Gene lists read by software from the paper's tables and supplementary files (Rummagene). Names were converted to human gene symbols, whatever the organism studied; row order is not kept.

Genes (7): F8, MAMLD1, F9, ATP5PF, F12, F11, F10
Column: pharmaceutics-14-02245.nxml--Code
Caption: in different patches. The corresponding formulation compositions and relevant permeation parameters are listed in **Table 4**  In vitro pig skin permeation parameters of colchicine from patches containing 10% colchicine and different permeation enhancers in Duro-Tak 87-2516 (mean ± SD, n = 6)PSAsF6F8F9F10F11F12F13F14F15F16F17F18

Paper: PMC9611814
